Gene lists read by software from the paper's tables and supplementary files (Rummagene). Names were converted to human gene symbols, whatever the organism studied; row order is not kept.

Genes (1163): KIF16B XCL2 DCLRE1A IMMP1L KLHL10 ADCY7 THSD4 GABBR1 MAGEE1 ORC1 KIAA0586 SLC71A2 GAB4 ADAM30 NPPA YPEL1 CHD1 MAFK GH2 DPY19L1 HCAR1 PAPSS2 TET1 BCLAF1 FARP2 PTPN2 FSTL1 KIF9 SNX2 C2CD3 PPP4R1 LHFPL2 ACTR2 GOSR1 RHOT1 SIAE CEP112 WDHD1 CCT8 RNF38 DCUN1D5 PCLAF RAD17 NECAP1 PTPRH PDK3 API5 DYRK1A APOC1 COX7C SLC16A6 STRAP SLC25A37 ZMYM1 GLRA1 EPHA4 ZNF7 LATS1 KMT2A GLUD2 RPS29 CFAP100 ENPP1 DBNDD2 ZNF568 SH2D3C NAA50 KCTD9 FASTKD1 ARHGEF37 ZCCHC14 TIMM9 MPC2 ZMYM4 ST6GALNAC1 RAB43 ANPEP RPP14 ADAMTS14 NDUFAF4 RBM6 ELF2 AP3M1 TMPRSS2 RBMY1B CMC2 SNRNP40 BFSP1 HPD ZNF607 ODAD4 ADAM23 CYB5B SHTN1 PIEZO2 NRBF2 ZNF429 CUZD1 ZDHHC3 GPR107 CCR1 H2AC13 SFPQ SLC34A1 PTPMT1 DICER1 WAC TRIM39-RPP21 PBRM1 C5orf24 CDC7 FAM13B BAK1 IDH3A TMEM177 BCL2L2-PABPN1 NUP160 KIF21A SASS6 GTF3A OTUD6B MSTO1 GPATCH2L KRTAP5-4 DHODH PKN2 ARFGEF1 CSRNP2 PLPP1 OR1S1 UMODL1 CENPO PACS1 PLCG1 DBF4B TMEM60 CASP14 LCOR CLVS2 PXDN NEU1 FBXL12 BTBD1 METTL23 REDIC1 ASB12 CLN6 WASF2 DNAJB1 ANKRD36C IDE RPS15A PTN POMGNT1 HK2 VIPAS39 MTIF2 TTC4 RNF151 COPS8 NUDT21 CFHR4 SLC5A2 GFRA2 RPL22 HOMER1 LPGAT1 GTPBP6 SLC15A4 SH3RF1 WDR25 PYGB SLFN12 SOS1 RUMY2 USP11 TMBIM6 MRPS2 C1GALT1 TDG IGSF9B TMCO4 ABTB3 ECT2 CLK4 QDPR DNAJC8 CCDC144A SP100 CNTN3 TMEM38B TRIM37 LPIN1 PDPK1 CEBPZ PRR14L KRTAP10-2 PPP2R3A TDO2 SDHC PPARG PAIP2B B3GNT3 CDKN1A PBOV1 SGCE CDK20 GLDN KATNA1 CCNA1 CKAP5 SLC39A9 MKS1 BIRC6 TULP4 MOB4 KITLG PLCE1 CHML SMOC2 STYXL1 GOLGA1 OR5AN1 STRBP RIF1 ITGB1 OR4C13 PPP1CC NUDT2 TIE1 ATP6V0E1 RAB20 COG5 RSRC1 HAPLN1 TBXAS1 RCOR3 PPIAL4F SLC22A10 IL22RA2 DAD1 SPHKAP AWAT1 ZFP42 CBX3 ARRB1 LCORL GARIN4 DDX25 NAA38 PPM1K DPP6 GOLGA6L1 EML2 ARL11 MAD2L2 FGF21 TTC23L TMEM31 DRC11L OR2F1 ARHGAP10 PSMD8 TIMM23 PPP6R3 ASIC5 GLMP MT1M PPT1 OR5M8 LMAN1 SPACA5B HP HLA-F H2BC5 TEAD2 ARHGEF12 AAR2 AKR1C3 MAP7D1 POLK METTL2A THSD1 C6orf62 CLSPN CMC1 OR4N4 CTSC HELZ DPH6 SETD5 ZBTB41 PCDHB13 SETD2 PASD1 NUP153 ZNF443 SLC31A2 ZNF525 DNAJC14 IL33 IGFL2 BLOC1S6 TCERG1 ASB9 ESYT2 SACS WASHC2C GPRC5A IHO1 AGAP1 CALM1 TUBGCP4 KCNK18 RPAP2 MRPL51 OTUD4 SPATA31A1 ATF3 XCL1 LAIR2 MT1X CDH8 ELK3 DDX46 PSMD12 SLC39A6 C1QB CPEB3 HSDL2 IGSF10 FBXO11 SLC22A6 KCND1 FYTTD1 RABEP1 BCHE CTR9 KLHL8 ZNF695 OR51A4 SSH1 TMEM266 TARDBP FBXO32 TSHZ1 FAM171B VCF2 DGKA IL22RA1 RCE1 CAB39 SCAI PDZD9 TMOD2 RASSF8 USP16 LRRFIP1 ZNF260 DCAF17 ZNF417 MORN3 ZNF462 TAB3 AKIRIN2 CAMLG SLC35D2 SLF2 TP53BP1 UQCRHL PRP4K PRKN FMNL2 RDX OR1J1 SNRPB2 PARK7 OR4C46 SCAF4 UBLCP1 GRB10 OS9 NIM1K DGKE MET GOLGA4 IFNA10 TMEM40 ZNF749 ANKRD30BL VAMP7 PAPSS1 TMEM154 ST7 LAT SYNE4 G3BP2 SLC4A7 MRPL50 MRE11 CAND1 RHOF EIF5B C1GALT1C1L TRAK2 PAAF1 KRTAP12-1 DALRD3 TBC1D5 ATP6V1C2 PDCL2 DUSP6 NBPF20 STAT4 NR4A2 SULT1C3 DPYS HSPA4L PGGHG TUBAL3 IQGAP1 DCAF8 GSTM3 TPH2 DNAJC13 LRRC3B GABPB2 EIF3E NMNAT1 NCOA5 BCKDHA FAM229B THAP10 PSG8 SIRPB1 LEF1 PTPRJ CDA TRADD RSF1 PPFIBP1 GTF2IRD1 SETD4 KIF14 DSCC1 KAT6A TAF13 TRIP11 ANAPC1 MOGS HEXIM2 LRRC17 MIGA1 CPXM2 MINDY1 HNRNPL NSF NBPF9 NFE2L2 ATL2 TMEM176A NAV3 UCKL1 OR9G1 ZNF830 HNRNPM MCPH1 XPC RIN2 ESM1 KRABD5 METAP1D ZFP92 COPS5 CCL3 GRPEL1 RPS6KA5 HNRNPR ZDBF2 POM121 HIF1AN TRIM52 MFN1 IFIT2 GET1 MCM8 LYRM9 SMU1 DCPH1 LCE2C ZNF84 CADPS S100A4 RBBP4 GNGT1 TRPM7 CACNA2D1 PHF6 FSTL5 H4C5 RGPD1 MFN2 DCSTAMP PLIN2 GBA1 LEMD1 NFAT5 UCHL3 FOXR2 UBFD1 RBM26 ZNF480 FAM47C RPUSD2 EREG USP8 AFF4 AHCTF1 VHL KRABD4 LARP1 ZNF544 HSPD1 OR2A2 SLC37A2 RPL39L DORIP1 TAF1D TXN BPIFA1 PEBP1 RRAGB FMN1 CFAP141 DCLK1 DAAM1 NAT9 CYP4F2 MORN4 H2BC12 UGT2B10 STX3 CD2AP ITGB3 ZNF408 VARS2 BDH2 MAPK12 ERAP2 TOP1 ATP11C ATP2B1 QRSL1 SCAF11 ASPM DYRK2 FAM171A1 VWC2L SMC2 ZNF195 PRR23A IFI27 ZBTB35 DCAF12 CD55 ZNF285 MYH4 COMMD9 PPIG SIGLECL1 LSM8 CCDC88C RFX3 EPS8 SLTM ZNF267 S100A7 ZNF45 KIAA0753 ZNF707 TOR1A FANCC PRRC2A ATXN7 NUBP1 LAPTM5 QSER1 CREB3 CRYGD AXDND1 SOD2 HAUS6 PARP10 HTR1F ADAM15 PARM1 GPR63 OR1R1 C7orf25 ECD DNAJC19 NKTR AGPS SOS2 PBX1 MATCAP1 C19orf44 ADCY9 ACADSB CPA4 POLA1 METTL2B F2RL1 CAND2 NDUFA5 KLHL33 TNPO3 E2F3 RNH1 RAD52 MCM10 IQCJ FZD7 ATP13A5 DSG2 ZNF507 HBS1L TRMT10C GYS1 WSB1 SSB AKAP11 SUCLG2 OR6A2 CDC123 NKX2-2 ERCC6L APC KIF11 VKORC1L1 TBC1D21 ZNF121 ZNF18 NFE2L3 AP2B1 C1QC STYX CFAP92 NUFIP2 GOLGB1 RTN3 ST6GALNAC2 INPP5K ZNF292 FGFBP1 SCRN2 MRPL28 H2AZ1 SCRT1 SWT1 SAA2 BPTF HPF1 ATOX1 SIAH1 ESCO2 UXT LCN8 CDC14A PECR GPR176 DYNC1I2 CCDC171 POLR1E AP4M1 COL10A1 KRT76 TCF19 ESRRG VPS18 KIRREL3 TWSG1 TBCC SNRNP48 WIPF3 CFB ENTPD7 SLC38A2 NKRF SLC35F1 ENO3 MFSD1 CHRNB1 ETV1 SACM1L GOLGA6B CKB NCBP2AS2 SLC7A3 RAD18 HFE SRSF10 SCAMP1 APOBEC3A_B RPL31 HAPLN3 WEE1 JMJD1C KPNA1 SHISA2 MSC KLHDC10 ERC1 SLFN12L MAB21L1 ZNF776 GRK3 DOCK10 WSCD1 EBPL MYORG TTC38 ZFAND6 IKBIP CCDC18 CASP8AP2 TYW1 P2RY8 COBLL1 SUCNR1 OGA CEP350 AGPAT4 HOXD11 FRYL KLHL15 SPTLC2 PABIR1 CCDC43 MTHFD2L ZBTB2 RXRG SNX13 GSTA1 SNX9 PXMP4 PRRC2C AKAP13 OSBPL3 SMAD1 ZBTB34 ZNF385B ATF7IP SAFB NDC80 IDNK KRTAP17-1 DDX18 LGALS3BP FLG2 TXNIP CHRNB3 H2AC12 ZNF141 FAM111B KCTD16 ZNF101 CNTN1 TIGD2 TAAR6 ZNF83 HSDL1 CIDEA TMEM225 DAO CDC27 HERC4 PNPT1 KCTD4 EEF1E1 ALPK3 COMMD3-BMI1 CNOT7 SMG8 PTPN11 TBC1D10A TIA1 PDK4 CFAP44 PSMB3 GTF2E1 PSAT1 OR13C4 ZNF814 TCEAL6 CMIP ZNF114 FBXO28 SLC7A11 GPATCH3 PEA15 ZNF565 ZBTB38 AJM1 GEMIN6 SZRD1 VPS41 DYNLRB1 GMPS MS4A12 PPID MYH1 BRD4 ALDH2 VSTM1 NDUFA12 PRR32 DCTN1 PLEKHG1 FGB CEACAM7 LRIG3 TMEM131 GTF3C6 MOCS1 TASOR SRSF7 USP46 SEC23B TRIM4 VPS29 RUVBL2 CCDC82 PLCL2 RPN2 DDX53 APPL1 OR51B5 CCL16 CREB5 ITIH2 NPHS2 SPRR3 SNX19 COL8A1 MRPL20 SNU13 AADACL3 FRZB ZNF317 CHAC1 ADAMTS12 POGK PREPL KIF5A NDUFB9 PICALM UBXN2B OR10K1 CALB2 FDXACB1 KIF5B DAB1 SPMAP2L RBMS3 C2orf76 RPL10 NAA40 SERPINB9 ANKRD50 PDS5A EED IFI35 CBS CHRNA5 NUP107 GLTP CA1 PDE6B C1orf50 POGLUT3 GNAI1 LRRC39 ITPRIPL1 EGR1 ORAI2 GGNBP2 IQCF2 IRAK2 VPS26C MRPL47 EEF1A1 MT-CO2 LIPA ZNF730 AVEN EPHA8 PLAT KRT31 KRTAP10-4 ARID3B RGS2 FUCA1 WBP4 CAMSAP2 TMEM229B OR5H2 H4C9 DCP2 SPRING1 TNFRSF9 CYLC1 OR7D4 COMMD1 WDR12 MON1A PPIAL4G SUPT16H CPEB2 RASA1 AVPR2 ZNF322 CRIPT CLN5 MAP4K2 DTX3L PIGC HMGB2 HOXC10 QPRT PDLIM5 KLHL24 DHRS3 ALOX12B POLD3 YAF2 GINS3 S100A9 EID1 NLGN4X LILRA6 TMEM186 DNTTIP2 PCBD2 C3orf49 PRKD1 TCAF1 MATN3 TOPBP1 BMPR1B MT1G BAZ1B CATSPERG ZNF461 ZNF510 ANO6 LINS1 GALR1 GJB5 PRSS2 ALPK2 RPL15 ENPP2 EXD2 TRAFD1 PCNA NANOGP8 DEPTOR PAIP2 LIPN TYW5 IWS1 PDS5B PCDHB1 SNX6 NIN STUB1 ASAP1 PCM1 HABP4 CAAP1 ZNF534 SSX5 GCLM RGS5 RPL17 PPP4R3C ZNF428 PCGF6 FANCD2OS THAP5 HAUS2 IFIT1 CCNA2 IL10RB MCU ZNF782 ACSM2B VPS35L B3GNT9 HBZ CTNS SAA1 SUMO1 ZDHHC4 F13A1 SEC24D ZSCAN26 TMEM106B VPS37A OR6B2 CKMT2 BBS9 PIK3C2A RAD54B NRBP1 KNTC1 TFCP2 NSRP1 LYPLA2 SF3A3 RANBP2 ASH1L ST8SIA2 HNRNPK DNTT RIT1 MXRA7 RERGL HSPH1 SLC1A5 DEFB135 LARP4B RGS4 ZNF800 FAM9C CNGA1 WARS2 DDX10 BST2 HNRNPU KIF4A DHX15 ZBTB11 MRAS ASS1 DNAJC18 PFN3 RAB28 GOLGA5 AREG SUN1 S100A3 UBL7 OSBPL1A INSL5 SCG3 MMUT MXD1 ZNF718 LARP6 TYMS ZNF3 SERPINB7 RAP1GDS1 SCP2 VAV3 MC1R E2F4 ASPH CHRNA9 ZNF347 MANSC1 PARN C20orf203 OR14K1 EXOSC5 PCMTD2 SYNGR2 LTO1 MUC12 MYB KMT2E SDR39U1 USP1 DNAJC21 TIMM8A TACSTD2 DCAF5 OR4D1 RBBP6 RICTOR MBOAT4 HINT2 FAM216B E2F5 FLRT3 YAE1 LRMDA S100G ANXA2 TRAPPC6B RAB6A MICAL3 GXYLT1 NCOA7 ITGA6 CCNE1 ABCD3 ATPSCKMT PHACTR2 BEX4 SREK1 CCDC14 SESN3 PCDHB16 ENAM UBAP2L LHFPL6 GALNT10 ZSCAN5B CNBD1 RPS14 PABIR2 RAB1A ADAMTS1 KCNAB2 FAM149B1 ATG16L2 SAAL1 EIF3M TECTB RALGAPA1 RLN2 FZD6 DEFB134 CSDE1 AGXT2 UGT8 RCVRN MAP7D3 GTF2I GNA13 B4GALT1 ZBTB6 INTS4 SVIP CAVIN3 ALOX15 IVNS1ABP NOP53 PRSS3 OR1N2 SFXN3 OR7A17 INTS13 MCOLN3 CYP7A1 TRIM5 ARHGEF2 IGF1R PDE1A ITGB1BP1
Column: 12264_2022_906_MOESM3_ESM.xls-Different_Genes_annot_p_0_05-Gene_Symbol; 12264_2022_906_MOESM3_ESM.xls-Different_Genes-mRNA_p_0_05-Gene_Symbol
Caption: Supplementary file3 (XLS 4239 kb)

Genes (87): DHX15 ZNF782 VPS18 SCAF11 ATP13A5 HTR1F FGFBP1 SDR39U1 CCL3 MRAS PCM1 MCM8 NDC80 FAM216B IGSF10 WDR25 STRBP LRRFIP1 FMN1 ALOX15 ABTB3 SESN3 FANCC RGS2 PPFIBP1 PTPN2 SLC39A9 C20orf203 CREB5 ATOX1 ZNF830 APPL1 ARHGEF2 C6orf62 GAB4 ARFGEF1 UGT2B10 FBXO32 NSF POMGNT1 IFIT2 PLAT RABEP1 LIPA CCNA2 DPY19L1 EIF3E SSH1 NDUFA5 DNAJC13 ZNF718 SPMAP2L IFI35 CBX3 PPP6R3 RAB28 TRAK2 STRAP ENO3 H2BC12 DYNC1I2 GLDN AP2B1 SLC37A2 MET EGR1 NAV3 SRSF10 ENPP2 TPH2 THSD1 BCKDHA AKAP11 OTUD6B ZDHHC3 APOBEC3A_B ZNF83 NFE2L3 CD2AP HAPLN3 LRRC39 MKS1 GXYLT1 ZNF443 VCF2 ZNF814 PRRC2C
Column: 12264_2022_906_MOESM3_ESM.xls-Qualified_Differ-mRNA_p_q_0_05-Gene_Symbol; 12264_2022_906_MOESM3_ESM.xls-Heatmap_q_0_05_p_0_05-Gene_Symbol
Caption: Supplementary file3 (XLS 4239 kb)

Genes (9): MBP GFAP EGR1 LRP2 LCN2 CNP CSPG4 CCL14 SLC22A17
Column: 12264_2022_906_MOESM2_ESM.pdf-1-Target_antigen
Caption: Supplementary file2 (PDF 202 kb)

Genes (10): GPR17 NFE2L3 STRBP IFIT2 CXCR2 ZNF525 FMN1 DYNC1I2 SLC39A9 PLAT
Column: 12264_2022_906_MOESM2_ESM.pdf-3-gene
Caption: Supplementary file2 (PDF 202 kb)

Genes (8): IRAK4 SLC22A17 TLR2 API5 CCN2 MAPK3 LRP2 MAPK1
Column: 12264_2022_906_MOESM2_ESM.pdf-4-Unnamed_0
Caption: Supplementary file2 (PDF 202 kb)

Paper: PMC9723020
